Paper: PMC6492964
Gene lists read by software from the paper's tables and supplementary files (Rummagene). Names were converted to human gene symbols, whatever the organism studied; row order is not kept.

Column: koni-08-06-1586042.nxml--Gene
Caption: (in the NAV1, TRO and CLEC10A genes) were also present in the primary tumor (**Table 1**)  Sequence analysis of P0 and P1 tumors showing the same neoantigenic mutations being detected in the two passages in NSG mouse models. *, detected only by one callerSSC4DNAV1TROCLEC10ADDX60LOR51B4
Genes (6): CLEC10A DDX60L NAV1 OR51B4 SSC4D TRO
